Source: Rummagene, which extracts columns of genes from supplementary tables. Genes are given as human symbols even where the study used another organism, and not in the table's order.

Genes (6): CD82 CRYBG1 DENND2B MMP11 SDCBP ST7
Column: pathogens-09-00595.nxml--Target

Paper: PMC7400023
